Gene lists read by software from the paper's tables and supplementary files (Rummagene). Names were converted to human gene symbols, whatever the organism studied; row order is not kept.

Genes (1158): PPP3CA, CANT1, PCM1, CHEK2, WWOX, CREB1, P4HTM, ACAA1, DUSP14, HLA-DMA, LAGE3, ATP6V1D, COQ3, MUC1, FAM3C, KIAA0753, TSPAN4, H2AZ2, PRPF4, PGAM1, BTK, CASP7, GALE, LYPLA1, CCNA1, TESK1, NIPSNAP1, PTPRF, GOLT1B, ERCC5, RALB, RRAGA, UBE2C, MYLK, TMEM50A, RAD23B, ABCF3, LRP4, TRAPPC6A, RPS6KA1, FBXO11, SLC75A1, STIMATE, TCEAL4, STXBP1, PARL, RPA3, IL4R, RAP1GAP, MBTPS1, CSRP1, PAF1, ACAT2, PHKA1, LOXL1, CCP110, CDH3, DHPS, CDK2, RABGGTA, ABCC5, HMGCL, ALDOC, POLR2I, SLC35A1, MAP2K5, MBNL1, DUSP22, PANK2, EVL, PRKACA, SPRED2, YME1L1, PIH1D1, FAS, PHKG2, EGF, PAFAH1B3, SKIC8, PSMF1, ETV1, CLASRP, GET1, CXCL2, SGCB, CALM3, MRPS16, ECD, RNPS1, ZNF395, TNFRSF21, RRP1B, TATDN2, TPD52L2, TBC1D31, HSPA1A, SMARCD2, TBPL1, RHEB, GMNN, MTA1, KIFBP, FAM20B, ATP2C1, EPRS1, FBRS, TES, GTF2A2, LRRC40, ACD, ALAS1, STAT1, CASK, TM9SF2, CREB3L2, PAK6, LPGAT1, NUP133, EPHA2, GATA2, SERTAD3, DDR1, XBP1, DNM1, PSMD10, NFKBIB, NOTCH1, EFCAB14, LYN, ISOC1, CDK7, H2BC21, PKD1, ERBB3, LIG1, ARHGEF5, STK25, HFE, NSDHL, PLOD3, COPB2, KDELR2, CCDC92, SYK, POLR1C, IKZF1, LIPA, SLC35A3, ZMYM2, NUCB2, PARP1, MCUR1, RTN2, NSFL1C, SOX4, PIK3R4, BMP4, KDM5A, UBE3B, CD58, NET1, RB1, SPTAN1, MINDY1, POLD4, GLRX, POLR2K, BRCA1, EPHB4, DDX49, PHF2, NENF, TLR4, CEBPD, EDN1, RPS6, ETS2, FDX1, DENND2D, TERT, ADGRG1, TMEM131L, SGK1, ALDH7A1, PTPRK, SUZ12, HMGCS1, TRIM2, CDC45, TTF1, SCYL3, BECN1, ENOPH1, FASTKD5, TCTA, TOMM34, PTPN6, HK1, PDHX, C2CD2, NFIL3, DNAJB12, SPTLC2, ZBTB5, AKAP8, BID, MELK, IPO13, FHL2, ATF1, BLTP2, CIRBP, HSPA8, HSPD1, ARHGEF12, TIMELESS, TRIB3, PTPRC, RXYLT1, STUB1, PNKP, TIMM17B, APBB2, DHRS7, LPAR2, ARHGEF2, FUT1, CD44, NRAS, TXNDC9, FOXO3, HTATSF1, SNX6, ABAT, FAH, DECR1, EGFR, PCMT1, PLXNA2, RRS1, STAT6, FOS, ATP1B1, COG4, ELAVL1, PHKB, EXT1, GFPT1, TCTN1, PDIA5, BTG3, NUP88, PLEKHJ1, ARID5B, SEC61A2, ELAC2, ETFA, CDK4, HDAC2, PDLIM1, GM2A, CNDP2, MTF2, RNH1, FEZ2, DNM1L, SRC, ZFP36, TXLNA, SFMBT1, DMAC2L, SEC14L1, LSM6, ID2, GRB7, MAMLD1, BPHL, F12, ENOSF1, POP4, NUDCD3, DCUN1D4, GADD45A, ICAM3, LGALS8, RAB11FIP2, YBX3, AARS1, LBR, ME2, NFKB2, EGR1, TRAP1, GNAS, PPP4R1, SNX7, HACD1, ACOT9, CHEK1, TXNL4B, SRSF8, TOMM22, AKT1, ANO10, SERPINE1, COG7, CD14, NCAPD2, THAP11, ERO1A, TLE1, RAB31, USP1, IER3, DUSP3, PARN, NRIP1, IFIT5, SORBS3, RAP1A, HSPB1, PAFAH1B1, TNFAIP1, TCERG1, TNIP1, HMGA2, C5, CARMIL1, TBC1D9B, GAPDH, FBXO21, CCNB1, DUSP6, CRELD2, HMOX1, DDX42, FSD1, MYC, VAV3, ZNF451, PKIG, PPARD, GPRC5C, DIPK1A, MGST2, SMYD3, RFX5, POLR3B, SLC2A6, COQ8A, MTFR1, WASHC4, BACE2, TRAK2, DMTF1, SDHB, ATP6V0B, PSIP1, CETN3, CENPE, PIN1, PRKCH, ZNF629, TIMM22, CLCN3, SMC3, MEST, TARS1, BLVRA, ZER1, CTNNAL1, GLOD4, TCFL5, VPS26A, PPOX, HDGFL3, DNTTIP2, NOS3, VDAC1, CCDC85B, USP6NL, CAPN1, EFNB3, CDC42, SEC24C, MBOAT7, EBNA1BP2, FIS1, NGRN, ADGRA3, UTP14A, LYPD3, MAPK1IP1L, ANKRD10, HS2ST1, MRPS2, PGM1, CEBPA, PLS1, VAT1, SRF, GAA, FYN, BAMBI, RAB3GAP1, CBR1, TMEM109, TMEM97, MAST2, NPEPL1, TLCD3A, IGHMBP2, INPP4B, ALMS1, SCAND1, TM9SF3, ALDOA, IKBKB, RRP8, PLCB3, ECH1, JMJD6, ZBTB24, KHDC4, CREG1, FZD7, SCCPDH, BNIP3, HAT1, MRPL12, PSMB8, CSNK1E, WASHC5, TFAP2A, CTCF, SLC36A1, CDC25B, NOSIP, WRN, USP22, USP20, CEP55, PNP, IGF1R, SMC1A, EBP, IL1B, HTRA1, KIT, CHMP6, METRN, EDEM1, OXSR1, FDFT1, PDGFA, RBM6, CAST, KIF2C, SLC25A4, CISD1, UBQLN2, VGLL4, TLK2, GRHPR, DNAJC15, HMG20B, PLPP1, TBXA2R, PSMG1, CEMIP2, CSK, SCARB1, SHC1, UBE2J1, SENP5, DPH2, WFS1, PSRC1, IDE, TEX10, SMARCA4, AKAP1, FKBP4, COG2, S100A13, TENT4A, POLB, CRYZ, SMG7, TBCB, HADH, CDK1, JADE2, DFFB, RNF167, TSEN2, NFKBIA, HADHB, MAP4K4, ABCB6, MAPK9, PCBD1, PLK1, MEF2C, COL4A1, SCP2, CTNS, SRPRB, UGP2, RGS2, MAN2A2, ANKRD49, CCNA2, PIK3CA, AXIN1, TOR1A, CERK, MPZL1, AFF1, HACD3, PDS5A, BAZ2B, KLHL9, BTG2, PSMB10, SLC25A14, AURKA, SYNE2, ZMIZ1, RAD9A, CFLAR, MAP7, PPP2R3C, ST6GALNAC2, SLC25A46, HSD17B11, PTPN1, RPL39L, PJA1, STMN1, ABCF1, ERLIN1, EZH2, FRS2, DOK4, VPS72, CEBPZ, RAD51C, MLLT11, HOMER2, PSMD2, TRIM13, FOXJ3, CD320, GNAI2, UBE2A, APPBP2, RPP38, ITGB5, IFNAR1, MRPL19, SPAG7, MEGF9, CTNND1, SIRT3, KLHL21, DAXX, DFFA, NR1H2, STX4, SLC35F2, BLCAP, SLC35B1, PTK2B, CPNE3, GPER1, TMCO1, IL1RAP, TPM1, PLP2, BAG3, EIF1B, IGFBP3, CCDC86, CCNH, COASY, CD19, HEBP1, PTGS2, CDK19, PDS5B, CLSTN1, CBLB, JUN, MMP2, TMEM127, SQOR, DAG1, ARID4B, BAD, SNCA, TSPAN6, CLTB, GTF2E2, GLI2, PMM2, KAT6A, PSMD9, ZW10, LHPP, GGA2, CHAC1, CRTAP, MIF, IGF2BP2, MVP, FOSL1, TUBB6, MYCBP, LGMN, PECR, NAA50, UBR7, DDB2, PROS1, CBR3, CSNK1A1, GNPDA1, AMDHD2, PLSCR3, FEZ1, SMARCC1, PIK3C2B, SAP18, ADAM10, TGFBR2, LASP1, ERCC6L, ZBTB14, CHERP, QRSL1, TCIRG1, IQGAP1, ABL1, PPIC, PUF60, SUV39H1, COPS7A, FPGS, PAK1, DSE, UGDH, HSD17B10, ATP11B, SPP1, KDM5B, DLD, ACLY, RALA, CORO1A, XPNPEP1, TOP2A, PIK3R3, CASP10, PEX11A, OXCT1, PTEN, MALT1, DDX10, RAE1, HLF, CDK6, CRKL, FTSJ1, PCCB, APP, GMDS, PSME1, MCOLN1, DERA, KLHDC2, GRWD1, MTERF3, RAI14, PAK4, DTNA, ARPP19, SPDEF, CCNB2, HERC6, CDCA4, GNA11, FBXO7, CAMSAP2, SOX2, ZNF586, ST3GAL5, HYOU1, CYB561, NUSAP1, ZGPAT, ZNF692, ABHD4, CCL2, RPA1, WDR6, PXN, NUP93, EIF5, CHIC2, CIAPIN1, ZNF768, SYPL1, YKT6, BNIP3L, NPC1, HDAC6, ETFB, CALU, BHLHE40, LIMK2, CD40, SCRN1, GRN, ELOVL6, SCAF8, CDC20, G3BP1, SPA17, ETS1, CASC3, TOPBP1, SPR, DNAJA3, PYGL, CDK5R1, MICALL1, NPDC1, PPP2R5E, ARHGAP1, MLEC, PAX8, S100A4, SRRM1, TSKU, SATB1, TIMM9, WASF3, CASP3, CA12, PAICS, ZNF672, PIK3C3, PMAIP1, RNMT, DUSP4, ANXA7, PSME2, MARK4, DYRK3, ITFG1, EPHA3, RRP12, PLA2G15, MYBL2, SACM1L, PLA2G4A, FCHO1, PTK2, FZD5, MSH6, SMC4, GSTZ1, SLC11A2, E2F2, AREL1, CYTH1, MBNL2, GSTM2, RASA1, LAMTOR3, UBE4A, ADCY9, ATF5, LAP3, GARRE1, TRIB1, SLC16A6, PRSS23, TOMM70, GPC1, MAP3K4, DYNLT3, SPAG4, RBM34, CNOT4, ERBB2, MYL9, PTPN12, PPIE, ARL4C, EIF4G1, ABHD6, USP7, NR2F6, MYO10, RAB27A, BLMH, INPP1, ATG3, APOE, MPDZ, GTPBP8, NUP62, DDIT4, HDAC4, NIT1, SOCS2, RFC2, CIAO3, TLE3, RPIA, FGFR4, LRPAP1, PLSCR1, DNAJB6, LSM5, TARBP1, CCND1, FGFR2, TGDS, IMPA2, CEP57, FANCA, STAP2, EPB41L4B, CABIN1, MAPKAPK5, MACF1, SNX13, ADRB2, MAT2A, MKNK1, XPO7, RAB1B, PRPF6, ACBD3, USP14, MYCBP2, KIF20A, MAPKAPK2, ITGAE, SSBP2, RELB, PWP1, WHRN, IL13RA1, NCK2, GPATCH8, DNAJB2, ADH5, SHB, FADD, IFRD2, EPHB2, DNAJB1, BAZ1B, NOL3, EAPP, NR3C1, POLG2, HES1, DSG2, SLC5A6, PRR15L, NMT1, AGL, RHOA, STK10, KCNK1, ADO, CCNE2, PRKX, SKIC2, RFC5, FKBP14, RBKS, GNB5, PSMD4, TP53BP2, STXBP2, VPS28, PPP2R3A, KEAP1, BCKDHA, FANCL, ICMT, NFATC3, TCEA2, GATA3, TSN, CTSV, CTSD, PYCR1, EPN2, TGFB3, DUSP11, CDKN1B, COL4A5, YTHDF1, SLC25A13, ELP1, COL1A1, WIPF2, GHR, SETD1B, RUVBL1, SFN, HMGCR, SUPV3L1, NUP85, ASAH1, CHMP4A, TRAM2, CTSL, MTHFD2, TRIP10, HEATR1, UVRAG, HOXA5, TMED10, IKBKE, EPB41L2, RPF1, PEX19, PGRMC1, GNAI1, MPC2, AURKB, PER2, RPN1, NISCH, EED, IGF2R, AKAP8L, HIF1A, CHN1, BCL2, H2BC5, RTCA, INSIG1, DCTD, GYS1, PRAF2, RAC2, MAPK13, CDKN2A, WDR7, DHDDS, TIPARP, BIRC5, GFOD1, INTS3, CCND3, CXCR4, SLC37A4, LRP10, ADI1, MAN2B1, ERCC1, RPS5, GNA15, ZNF318, PXMP2, HSPA4, ATMIN, EML3, PACSIN3, STAT3, ORC1, TXNRD1, CPSF4, STX1A, PRKCD, EIF4EBP1, ZNF274, SEC24B, RSU1, KIF5C, PCNA, PEPD, SETDB1, PRKCQ, PPP2R5A, NIPBL, FBXL12, TP53, RALGDS, PAN2, TIMP2, SYNGR3, SNX11, BUB1B, FAIM, RPA2, RHOBTB1, RAB21, MCM3, NVL, ADAT1, CDKN1A, SMAD3, ENTPD6, DNMT3A, NNT, CNPY3, NOLC1, GDPD5, ATF6, NCK1, TWF2, BDH1, SESN1, PHGDH, TSPAN3, TBP, SNRPD1, GFUS, ICAM1, C2CD2L, CLTC, DRAP1, MSRA, CISH, CLIC4, HLA-DRA, DNMT1, GABPB1, BTBD3, PPARG, PARP2, PIP4K2B, IARS2, ZNF589, TERF2IP, CYCS, BZW2, MMP1, SLC2A1, NCOA3, GADD45B, ARNT2, ASL, CGRRF1, RARA, SKP1, RFNG, HOOK2, SLC27A3, ARFIP2, KIF14, ACSL1, GRB10, NT5DC2, HERPUD1, DLGAP5, BIRC2, PFKL, LSR, HPRT1, PPP2R5B, PIGB, NFATC4, HOXA10, SQSTM1, PRUNE1, TRAPPC3, UBE2L6, ASMTL, FZD1, CTTN, LRRC41, CDC25A, UBE3C, PRR7, MAD2L1BP, ST7, TFDP1, SH3BP5, SNX2, CASP2, SENP6, PRKAG2, GOLIM4, TICAM1, ZC3H4, STAT5B, ASAP2, FOXO4, CAT, CAB39, BCL7B, UFM1, SIK1, CRK, PLEKHM1, TJP1, VAMP7, REEP5, SWAP70, KCTD5, NFE2L2, AKR7A2, KDM3A, TIAM1, NPRL2, DHX29, KDELR3, ZDHHC6, NUDT9, ITGB1BP1, EXOSC4, FAT1, MAPKAPK3, RAB4A, DCK, H2BC12, CCNF, MNAT1, VAPB, RBM15B, WDTC1, ILK, NFKBIE, STAMBP, DHX8, C2CD5, TP53BP1, SLC1A4, PPIF, HBE1, SNAP25, PSMD5, LAMA3, SMNDC1, PRCP, CHCHD7, KTN1, CLPX, P4HA2, ASCC3, CSNK2A2, TSC22D3, POLE2, OXA1L, PCK2, CMPK1, LYRM1
Column: supp_gr.178194.114_Table_S10.xlsx-LINCS_interactome_144H-Target
Caption: Supplemental Material

Genes (1544): WRN, CCND1, MBNL1, TXNRD1, FGFR2, LIPA, HDAC8, UGP2, OXTR, H2BC5, ERLIN1, PAX6, FAM20B, PAFAH1B1, PRKCA, EGFR, RALB, ARFIP2, NDFIP1, GLRX, LSM5, EHMT2, EIF4B, NF1, TNFSF15, MINDY1, CRTAP, NFE2L2, ACADM, FCHO1, VAPB, MYB, E2F4, OXCT1, ELAVL1, LRP10, ZNF318, ABCC5, TAL1, PBX1, SPEN, HMGCS1, PRR15L, PPP1R14B, KIT, PREP, MAPK3, GTF2I, RALBP1, CHD8, ARHGEF12, PKD1, NUP85, TRAP1, GIPC1, XPNPEP3, MED28, SWAP70, PXN, ERBB3, ZNF207, IGF1, CLK4, HIGD2A, CSNK1E, LBR, SLC39A8, UGDH, CDC7, PRKDC, IL18RAP, SNX11, SEC24B, NPC1, NDUFA3, KIF5C, PCSK7, SRRM1, SH3BP5, LDHB, NSD1, RCHY1, CES2, CTLA4, SDHD, GNB5, TIPARP, XRCC5, CXCR4, TNKS2, CCNA2, CDCA8, RRS1, QTMAN, SMC3, FEZ1, PRKAR2A, MAN2A2, WDR6, ASNS, CALM1, RALA, TTK, DMTF1, STAM, IFIH1, ATP1B1, HSP90AB1, SFN, RIDA, CTBP1, EIF4EBP1, STAT5B, RHOA, AKR1C1, HSD17B7, CALU, HSPA14, ZMIZ2, CALM3, STUB1, FUT1, TOMM34, NOL3, HACD1, HADH, HS3ST3A1, DENND1B, HSPB8, RPS19, TIMM17B, BMPR1A, ACBD3, BACE2, SRSF3, PRMT3, CA12, NSFL1C, TNFRSF10B, CTNNB1, STK3, MLST8, MAP4K3, EPRS1, AXIN1, DNAJC15, MTERF3, E2F6, ABL2, HIF1A, ZMIZ1, CRADD, IKBKE, RAD51C, BUB1B, BCL2, SENP5, YY1, NUMA1, VAMP7, MPL, ID1, CYB5A, CASC3, CANX, PIP4K2B, NDRG1, ADRA2C, YTHDF2, LPAR2, SMYD3, SRSF4, GPC1, NENF, HSD17B11, MEGF9, YAP1, COG4, VRK1, GET1, RAP1A, RPL7, TRAFD1, PRKAR1A, MPC2, CRYZ, CDK8, TFRC, SOAT1, RARA, TOMM70, GYS1, NT5DC2, CFLAR, CEACAM6, MYCL, HGS, BCL2L13, FAM3C, CTNNAL1, EIF2B5, SCRN1, CCT7, TRIB3, TRIP10, CRELD2, FLT3, DRAP1, TLR7, TP53BP1, TSPAN6, ELF4, POLR1C, PLOD3, DLD, BCL3, PRKACB, RUVBL1, HNF4A, PGRMC1, FBRS, GTF2B, GPATCH8, TMEM109, ZNF384, ALMS1, GTF2E2, SOCS2, TNFRSF21, PAF1, CIAPIN1, PIK3C2B, HRAS, RNF123, MYCN, SENP2, PLK2, KMT2A, C1QTNF6, SRF, PKN2, TRIP13, FKBP4, SMURF1, LGALS8, ABCA3, GSR, PLSCR3, EML3, STXBP1, RIOK2, HSP90B1, SYK, SNX6, ETV1, TSKU, NGFR, TCEA1, ASCC3, FOXP3, TRAM2, CTSD, DNMT1, TFAP2A, BAZ1B, TMEM131L, SCAF8, SRC, FIS1, ZNF143, TNIP1, UBE3B, RPN1, RAP1GAP, SIAH2, ZMYM2, CDK7, F3, KEAP1, ANKZF1, LRRK2, TGFA, NAT1, ELOVL6, CHMP4A, HERPUD1, ERCC1, PPARD, PCNA, RAB11FIP2, PGM1, CBR3, LYPLA1, CDKAL1, DNAJA3, ZNF217, ADCY9, ST13, FDX1, FOS, CHUK, BCL9, HES1, PSMG1, SMAD7, SUPV3L1, TRIM24, TLE3, PKIG, RYBP, CNDP2, MAPK8, SLC16A1, ALDH3B2, INAVA, DCPS, ALK, FGF2, CLK2, MBNL2, RHEB, ANKRD55, NCF2, GLUD1, BHLHE40, TBXA2R, MDM2, SMC1A, DNAJC12, UCK2, ORMDL3, PRKAB1, SFMBT1, SMAD4, SUCLG1, GLIS3, TPR, ABCF2, TMEM174, CXCL8, GARRE1, FANCF, TOPBP1, ADRB2, E2F1, ARHGEF2, NPM1, XPO7, ETS1, LDHA, RPS7, CTSB, EIF4G1, RAB21, BCL6, ARAF, PLAU, UBE2D1, NEK7, TCEA2, POLR3B, CEP57, SEC61A2, SLC25A4, IPO13, WWOX, MRPL19, SRP14, VDR, VAV3, ITGB4, PTPN11, RELA, OXSR1, BRCA2, NIT1, IKBKB, PTGER4, IGFBP4, GPR137, BLMH, CHIC2, RPF1, SP110, ADAR, KIAA0753, PSIP1, PEX19, DDIT4, PPM1D, AKAP9, NONO, ATP2C1, ACAT2, IGFBP2, SLK, RPS6KA3, BMI1, DHX16, ST3GAL5, DERA, DEK, RPS6KA1, PAFAH1B3, TAF15, ZBTB5, ITGB1, TOP1, DUSP14, RNF186, SGCB, CD24, B4GALT4, MLEC, NBR1, MSH6, CDK4, GGCX, COL4A5, ITGB1BP1, PLP2, SNRPD1, UBE2L6, TTF1, FURIN, CTNS, EFCAB14, PRUNE1, IMPA1, SLC2A1, DVL1, RPA1, CPNE3, TRAK2, AR, MAP3K20, TRAPPC3, CCND3, RRAGA, DYRK1A, P2RY2, NTRK1, ANXA7, SFPQ, IL27, NFIL3, DPYD, STIMATE, ABCB6, IDE, PDHX, TFPI, PLS1, NNT, ATG5, SMARCA4, MED1, TUBB6, IFNAR2, NRAS, SIK1, ATG16L2, RABGGTA, SRPRB, AMDHD2, CDK1, TSC1, ATR, HSPA5, UTP14A, FGFR1, ORC1, CANT1, CEP43, SEC14L1, EDEM1, TSC22D3, NUSAP1, APC, CD99, ROCK2, EIF2S2, MYD88, RIPK2, PTPRF, TFCP2, ZC3H4, PPP2R1A, CD83, ADAT1, LIMK2, GSTT1, OTUD3, RAD23B, ZBTB46, UBE2A, PML, FADD, ESRRA, GAK, IGF2R, GADD45B, CPSF4, NQO1, DCK, SMAD1, GMEB2, PLA2G15, HMGCR, TMEM127, GRB2, ELP1, PRSS23, MAD2L1BP, CTRB1, CTCF, P4HTM, HORMAD2, SMAD3, GLI3, THBS1, ZPBP2, ALDH18A1, MAPKAPK3, AHCY, NFKB1, MAP3K7, TMEM97, NAMPT, NR1D2, GCLC, SIAH1, KLHL21, TDRD3, EIF2B3, LRRC32, RORC, DDB2, KLF5, GSDMB, EFNB3, MAP2K1, SLC75A1, SHB, TNFAIP1, PDS5B, YKT6, NFKBIA, ZNF586, DYRK3, CHN1, POLA1, RAF1, H2AZ2, EIF2AK3, CDH1, GM2A, REEP5, NUAK1, HSD17B10, SGK1, TLR8, PHKA1, PRKACA, ZNF672, TRADD, USP1, HSP90AA1, KRAS, RAD9A, DTNA, BBS9, ERAP1, POLB, POR, IL13RA1, SC5D, STAT3, GOLIM4, ZBTB35, ZMPSTE24, CDK6, SUZ12, RBKS, HOOK2, DLC1, ATP6V0B, ARID5B, GATA2, BCL7B, SIRT2, CLK3, MEF2A, KLHDC2, PHKB, TGDS, PDPK1, TFDP1, WASF3, TOP2A, FDFT1, EIF2B2, SCNN1A, BAG1, SLC25A46, DDIT3, CDK5, ARL4C, FSD1, NMT1, AKAP8, IFRD2, PCM1, SOS1, NUP93, ZNF395, FAH, ARPP19, KIF14, PIM1, COG7, GNAI2, CNPY3, DNAJB2, PARP2, STK10, CDX2, ABCD3, CERK, WDR7, UBAP2L, IL2, GATA1, C2CD2, ELOA, HOXA10, NELFE, HOXA5, CCNB2, PDGFRB, GHR, TBC1D9B, EIF4A2, NDUFA5, DPH2, VAT1, HAX1, GADD45A, PIGK, VPS28, TIMP2, DHCR24, MXI1, SAP18, NPEPL1, G3BP1, PPP1R8, LIF, ILK, INSR, GPRC5C, FAF1, PUS10, PTEN, BAD, GAA, EP300, TES, ATP6V1D, PLAUR, BTG1, HMGCL, RPA2, ABHD6, SPAG7, ABCF1, ABCC3, C2CD2L, DHRS2, TGFBR1, CCP110, YTHDF1, PLEKHM1, HPRT1, TENT4A, STK17A, BTBD3, AP4S1, RPTOR, RFC1, H2BC21, IL23R, SET, GTF2A2, ERAP2, RNF167, WNT1, HSPA9, ST7, SCYL3, ELAC2, BECN1, NTAN1, CPE, PLCG1, CASP9, UTP18, ALAS1, SMARCE1, NLK, TEK, ZDHHC6, TFG, ZNF629, ALG9, CBFB, TEX10, SNX2, SMARCB1, LYPD3, SH3GL1, STK24, TYMS, NDUFA2, PAX8, BIRC5, ATF3, ASH2L, TBC1D31, ADH5, TPMT, MB, ATF4, ARNT2, CCDC92, CLSTN1, RRM1, CLTB, FAS, GTPBP8, AFF1, GSS, EAPP, AKAP13, AIMP2, PANK2, RAB3GAP1, ZNF331, ERBB2, SIRT1, PRKCD, RPL22, MAX, SORBS3, BICRA, PPIC, CTSL, ADAM10, CROT, CHRM3, ESR1, ACSL1, NRIP1, TLK2, THAP11, MAP3K4, CEBPG, ZER1, STX1A, DHFR, RPS6KA4, HMGA1, MSRB2, CEP72, BRD2, COPB2, GOLT1B, ANXA5, SEC24C, PARL, NCOA4, PPP2R3C, UBE4A, ICMT, MAPK1IP1L, CEMIP2, ATF5, CARMIL1, BPHL, PLK1, CYP1B1, STAT1, SMARCC1, CS, TRIM2, DENND2D, SLC35F2, PXMP2, PIN1, MRPS2, IL1RAP, BLTP2, PTPN1, PIK3R1, CACNA1C, SNX7, RFC5, STK39, TMCO1, HINT1, TCFL5, SMURF2, AURKA, PAK4, RB1, SMG7, RPIA, COPZ1, YES1, PYCR1, ATP5F1D, KDM5A, GPR65, TSPAN8, STK38L, PMAIP1, TBCB, HDGFL3, CCDC86, PDGFRA, CLIC4, TSEN2, NUP133, MTHFD2, PTPN12, PIAS2, CBS, GSK3B, AKT2, KHDRBS1, CTTN, RFNG, NOD2, ATP1A1, STK11, SOX4, ADNP2, CTNND1, HS2ST1, UXT, MECP2, SYNE2, SPDEF, ILF3, VEGFA, ATF2, ABL1, CHERP, PSRC1, GOT1, ALDOC, HDAC1, NR2F2, GALE, CREB1, UVRAG, HSPD1, DCTD, PRPF4, CA2, RAE1, WTAP, BLCAP, LCK, ATG16L1, NRBP1, UNC13B, MYO10, RAB27A, LAMTOR3, RAB4A, DDX10, PPP2R5E, BTG2, JMJD6, CASP8, EPHB4, ANKRD10, UBE2D3, PTPN22, SUFU, EPB41L2, PAN2, RNASET2, CDKN2A, CAPN1, LHPP, ALDH1A3, EPS8, CREM, IDH2, ABAT, BCL10, ISOC1, SESN1, FBXO5, TFE3, CLEC16A, PAFAH1B2, STAMBP, PJA1, IRAK1, GNA12, FOXO1, EXT1, EPN2, EED, SLC25A14, TESK1, EGF, UQCRFS1, NBN, DCTN6, RAP1GDS1, CDC25B, TSPAN3, PTPN2, ALDH7A1, CIRBP, NCOR2, RYK, DUT, SCP2, STXBP2, PSMD10, IDH1, ABCC10, COX5A, MGAT4A, PPP2CA, ITSN1, TBPL1, USP6NL, IARS2, XBP1, E2F5, KCNMA1, RRM2, TLE1, ABCC4, TBX2, MAP2K4, CASP3, RNLS, AARS1, LRP4, FBXO21, MAP2K5, MSX1, RNMT, SQLE, WNT5A, TGFB1, FEZ2, CDKN2C, OXA1L, TLE5, DNAJB6, TM9SF3, ABCA5, ADSS2, RBBP6, PUS7L, HSPB1, ERBB4, PRPSAP2, CXCL2, HTRA1, KDM5B, POLE2, NR1H2, ABCG2, EIF5, MICALL1, RBM6, STAT6, SERPINE1, FLT1, RUNX1, MFHAS1, PCCB, CYTH1, PURA, RXRA, TPI1, GCH1, NAE1, FANCG, TRIB1, BNIP3, HOMER2, PLXNA2, BAZ2B, PLSCR1, ARHGEF5, ATG7, NTRK3, BRD4, MAST2, PIH1D1, SYNGR3, PDXK, PUF60, KBTBD2, MACF1, MEST, E2F3, LOXL1, NAA25, MGST2, DNM1, EPHA2, TRIM38, TXLNA, ARHGAP1, TMEM50A, SPRED2, CDKN1B, PRCC, PMS1, LRRC41, PCMT1, VRK2, UBE3C, SPECC1L, SRSF8, IL6ST, NR3C1, PIK3CA, COMT, WEE1, GAPDH, NOTCH1, EIF1B, CREBBP, INSIG1, FOSL2, PREB, C2CD5, WT1, RPN2, LASP1, CMPK1, TNFSF4, TPM1, TLCD3A, ACLY, UBE2C, CCND2, RAD51, DECR1, CALM2, TXNDC9, CDK2, HDAC2, PRCP, SMAD6, HEATR1, PRP4K, SDHC, MTOR, LRRC40, FKBP14, ALDH3A2, PAICS, NUDCD3, BCAT2, RNF145, SLC1A4, SYPL1, ZNF300, GGA2, POLQ, YWHAH, MYCBP, DR1, XPC, NVL, MALT1, TIMM9, ACD, PLEKHJ1, FBXO11, SMC4, CREBL2, FANCA, SULT1A1, GNAS, CNOT4, FLI1, S100A13, BRCA1, PANK4, STX4, NUP88, GATA3, IQGAP1, ERG, CREB3L2, CHCHD7, HDAC3, WDTC1, BUB1, LHX3, PER2, ACAA1, MAMLD1, HOXC9, PPP4R1, GRN, VPS26A, MAP4K4, MVP, GMDS, WIPF2, SLC35A1, POLD4, ZFX, PRKCZ, TCF12, MPZL1, NSA2, BLM, SLC11A2, YBX1, PACSIN3, WHR1, JAK2, SLC25A28, MYDGF, KTN1, MAP7, DDR1, CETN3, ASMTL, TBP, TARS1, TJP1, PHB2, NIPBL, FOSL1, ANXA1, POP4, AURKB, HOXA9, ATP1A3, LRRC18, STK33, KIF2C, NEK4, DNAJC1, VGLL4, ZNF768, ADO, MGLL, COX5B, DOK4, CEP162, MAP3K14, TAOK3, FOXO4, STK25, TBK1, EIF4E, ZFP36, STK38, NF2, YWHAZ, ABCC1, SMARCD2, NCAPD2, MYCBP2, CISH, GNA11, SLC35A3, REL, PRKCE, MYBL2, TGFBR2, FOXO3, LGMN, NR2C1, RBM34, BZW2, FABP4, SS18L1, HK1, LSP1, HLF, FASN, ZNF451, FZD5, RAD54L, ZNF589, KDR, TCF7L2, TTC3, INPPL1, LAMB1, SCARB1, HDAC4, NUCB2, ACO2, NR2C2, HDAC5, CALCOCO2, IKZF1, MCTS1, SHMT2, FYN, TCF3, NPDC1, ZNF365, PNP, METTL1, FKBP1A, SDHB, ITGAE, MBTPS1, ENOSF1, KCNG1, HMOX1, CYP20A1, IFIT5, IGF1R, SETDB1, ATP6V1F, IRS1, HEY1, CEBPD, SLC16A6, CLASRP, RSU1, VPS8, METAP2, MSH2, CDC25A, CRK, RAD1, STAT5A, GFPT1, INPP4B, IMPDH1, MAPK9, PRR7, TAGAP, NCOA3, COQ8A, AKR1C3, PARP1, SCAP, TP53, PDS5A, KIFBP, TBC1D15, HSPA8, MEF2C, GABPB1, STMN1, ZNF274, TXNIP, PPP2R5A, USP12, USP14, EIF2AK1, EWSR1, ETFB, SACM1L, ACAT1, ABCF3, MST1, LAMA3, RAB1B, CISD1, ZBTB14, NISCH, DSE, PSMD1, RAI14, MPDZ, AK2, POLR2D, TOMM22, SLC29A2, DDX5, CEBPB, CSK, AIRE, CCNE1, IRF9, TNFSF8, CSNK1A1, CSNK1D, USP7, FBXL20, YBX3, PRKCI, CYP51A1, NOTCH2, TCEAL4, LYRM1, EPAS1, MAPK14, IMPA2, ALDH9A1, ALDH6A1, WASHC5, NSD2, TCERG1, RPS6KL1, CLPX, CDCA4, FASTKD5, PPP2R3A, TP53BP2, CTSV, DDOST, B4GALT1, WASHC4, IFNGR1, SLC36A1, MELK, CLCN3, PPIE, LYN, PLPP1, ADAM15, TMEM154, FTSJ1, COX4I1, ERCC5, SP3, PPIF, DICER1, S100A4, DAXX, AKAP11, GFUS, POU2F1, RTN2, KHDC4, RAC1, FPGS, SPA17, AKR1C2, PPP1CC, BACH2, PRDM1, COBL, FGFR3, RASA1, APBB2, CHAC1, CD44, HADHB, BCL2L2, UBE2E3, DNAJB1, RET, FAT1, ROS1, BAMBI, LAGE3, TRIM13, TUBB3, APPBP2, ELK1, ITFG1, BTG3, COPS7A, TPD52L2, RRP1B, DCUN1D4, DIPK1A, IL6, IL10RB, GNPDA1, PCBD1, MYC, JAK1, SEC16A, UBQLN2, PPIA, TMED10, CYB5R3, HFE, NDUFB6, ID2, YME1L1, CCT8, IER3, TCTA, NR2F6, LZIC, ATMIN, MEN1, KIF21B, TWF2, KDELR2, TM9SF2, BRD3, MAPK1, GLS, PTCH1, SP140, FGFR4, FBP1, NFYB, DDX42, FBXL12, SNX13, FOXJ3, PBK, CDC45, SQSTM1, NOLC1, GGPS1, IRS2, VKORC1, HTATSF1, CHEK1, PARP4, AKT1, ZW10, FIBP, P4HA2, TIMELESS, DHX29, MARK4, MTFR1, GMEB1, ETS2, PPARG, FAM114A2, NR2F1, VPS72, NIPSNAP1, HSPA4, BID, CRKL, KCNK1, PTK2, ME2, AGL, EZH2, GPRC5A, CD19, VDAC1, SETD1B, PHKG2, MET, SIRT5, PTTG1, MBOAT7, CASK, PSMB2, PEPD, PLAT, KCTD2, ADGRA3, SHC1, PCK2, MAPKAPK5, ALDH5A1, HAT1, SMAD2, RHOBTB1, ARNT, IL4, POLA2, SENP6, POLR2A, CSNK2A1, JUN, ABCB7, SUCLG2, PHF2, ATG3, FAIM, NEK2, TUBB2A, CEBPA, RBM15B, PIK3R4, NAA50, SPTLC2, CALR, TBX3, MRPS16, ROCK1, SOD1, NET1, RGS2, CBR1, PDIA5, WNT10B, TNFAIP3, GFOD1, SIRPG, TAOK2, AREL1, LCN2, INPP1, MLH1, ARID4B, RBM15, SMNDC1, ENOPH1, BCL2L1, RAB31, PPP3CA, TSN, DYNLT3, LPGAT1, GMNN, DMAC2L, RPS6KB1, AKAP1, SCCPDH, CREG1, TATDN2, PIGB, SH2B3, FHL2, STAM2, PRKCH, TNFRSF1A, CYCS, CSNK2A2, MAPKAPK2, DHRS7, BCR, DUSP22, MTA1
Column: supp_gr.178194.114_Table_S10.xlsx-Indirect_regulation_LINCS_144H-Perturbagen
Caption: Supplemental Material

Paper: PMC4315299 (part 9 of 9)
